Gene lists read by software from the paper's tables and supplementary files (Rummagene). Names were converted to human gene symbols, whatever the organism studied; row order is not kept.

Genes (10): EBF1, SRF, MEF2A, CTCF, FOXA1, STAT1, ESR1, GATA3, SPI1, REST
Column: 1471-2105-13-215.nxml--Name
Caption: the human (build hg19) 1000-base promoter sequences obtained from the UCSC Genome Browser database [**3**]  Results of independent validation on ChIP-seq dataGATA3MEF2ASPI1SRFRESTESR1STAT1CTCFFOXA1EBF1Foxa2Stat3Pou5f1

Paper: PMC3543194
